Gene lists read by software from the paper's tables and supplementary files (Rummagene). Names were converted to human gene symbols, whatever the organism studied; row order is not kept.

Genes (83): ACLY, ACSL4, ADM, ANGPT1, ANGPT2, APAF1, ARNT, ATP5F1A, AURKA, BCL2L11, BIRC3, BMI1, CA9, CASP2, CASP7, CASP9, CCL2, CCND2, CCND3, CDC20, CDH2, CFLAR, COX5A, CPT2, DDB2, DDIT3, DKC1, DSP, E2F4, EPO, ERCC3, ERCC5, ETS2, FASLG, FGF2, FLT1, FOXC2, G6PD, GADD45G, GPD2, GSC, HMOX1, IGFBP3, IGFBP7, KDR, KRT14, LDHA, LIG4, LPL, MAP2K1, MAP2K3, MAPK14, MCM2, MKI67, NOL3, OCLN, PFKL, PGF, PINX1, POLB, PPP1R15A, SERPINB2, SERPINF1, SKP2, SLC2A1, SNAI1, SNAI2, SNAI3, SOD1, SOX10, STMN1, TBX2, TEK, TEP1, TERF1, TERF2IP, TINF2, TNKS, TNKS2, UQCRFS1, VEGFC, WEE1, XIAP
Column: ijo-55-01-0007.nxml--Gene
Caption: in cancer using a commercial RT-PCR cancer array. The tested genes are listed in **Table II**  Fold changes in gene expression in TC cells treated with mitotane, as tested using the RT-PCR cancer array.aACLYACSL4ADMANGPT1ANGPT2APAF1ARNTATP5A1AURKABCL2L11BIRC3BMI1CA9CASP2CASP7CASP9CCL2CCND2CCND3CDC20CDH2CFLARCOX5ACPT2DDB2DDIT3DKC1DSPE2F4EPOERCC3ERCC5ETS2FASLGFGF2FLT1FOXC2G6PDGADD45GGPD2GSCHMOX1IGFBP3IGFBP5 -IGFBP7KDRKRT14LDHALIG4LPLMAP2K1MAP2K3MAPK14MCM2MKI67NOL3OCLNPFKLPGFPINX1POLBPPP1R15ASERPINB2SERPINF1SKP2SLC2A1SNAI1SNAI2SNAI3SOD1SOX10STMN1TBX2TEKTEP1TERF1TERF2IPTINF2TNKSTNKS2UQCRFS1VEGFCWEE1XIAP

Paper: PMC6561621
